Paper: PMC3340519
Gene lists read by software from the paper's tables and supplementary files (Rummagene). Names were converted to human gene symbols, whatever the organism studied; row order is not kept.

Column: v1.xml-Table_3-Gene
Genes (17): EPSTI1 IFI27 IFI44 OAS3 BST2 IFIT1 IFIH1 IFI44L IFIT3 IFI35 STAT1 IRF7 PLSCR1 OAS2 OAS1 HERC6 IFITM1

Column: v1.xml-Table_4-A_MSigDB_IFN-Related_Datasets
Genes (15): PMAIP1 IFIH1 PHLDA1 IFIT1 TRIM14 RBBP6 ISG15 RSAD2 IFIT2 HERC5 IFITM1 GBP1 RIGI PLSCR1 SAMD9
